Paper: PMC12580741
Gene lists read by software from the paper's tables and supplementary files (Rummagene). Names were converted to human gene symbols, whatever the organism studied; row order is not kept.

Column: ab-24-0919.nxml-Table_4-Tissue_site
Genes (7): CPT1B FASN LIPE LPL SCD SERPINA1 SREBF1

Column: ab-24-0919.nxml-Table_9-Parameter
Genes (7): ACSL1 CD36 CPT1A FASN LIPE LPL SCD
